Gene lists read by software from the paper's tables and supplementary files (Rummagene). Names were converted to human gene symbols, whatever the organism studied; row order is not kept.

Genes (12): AKT1 AKT1S1 BAD IFI27 PDK1 PTEN RAF1 RPS6 RPS6KA1 RPS6KA3 RPS6KB1 TP53
Column: jci-135-186035-s251.xlsx-Fig_1H-Unnamed_0

Genes (13): AKT1 AKT2 AKT3 MTOR PIK3C2A PIK3C2G PIK3CA PIK3CB PIK3CD PIK3CG PIK3R1 PIK3R2 PTEN
Column: jci-135-186035-s251.xlsx-Suppl_Fig_1C-Unnamed_0; jci-135-186035-s251.xlsx-Suppl_Fig_1C-Unnamed_4

Paper: PMC11996871
